Paper: PMC8892720
Gene lists read by software from the paper's tables and supplementary files (Rummagene). Names were converted to human gene symbols, whatever the organism studied; row order is not kept.

Column: 12911_2022_1791_MOESM1_ESM.docx-1-Gene
Caption: association between clinical information and OS of the TCGA dataset are presented in Table **1**  Additional file 1: Table S1. Association between the clinical features and patients’ mortality in 403 AML patients of the OHSU dataset. Table S2. Feature importance in the random forest model. Table S3. The significantly up-regulated signalling pathways in the high or low risk score group of the TCGA cohort. Table S4. The significantly up-regulated signalling pathways in the high risk score group of the OHSU cohort. Table S5. The comparison of clinical characteristics among the three subgroups of AML patients in the TCGA dataset. Table S6. The comparison of clinical characteristics among the three subgroups of AML patients in the OHSU dataset
Genes (190): ACADSB ACOT7 ADCY2 ADGRF5 ADGRL4 AKNAD1 ARMC8 ASCC1 ATP13A2 ATP6V0E2 ATP9B BBS9 BEND4 BFSP1 BMI1 CA13 CALCRL CARMIL1 CASP10 CASP2 CCDC6 CCND3 CCNH CD109 CD160 CDH11 CHD1 CHL1 CHMP4C CLDN19 CLEC4D CNOT8 COL14A1 COL19A1 COL2A1 COL3A1 COX5B CRACR2B CT45A5 CXCL12 CYTL1 DAP3 DCAF1 DENND2C DHX32 DLX1 DOCK1 DORIP1 DUSP7 DYM EDAR EFCAB10 EIF3E EIF3L EIF4B ENTREP3 FADS1 FBXL17 FCHO2 FERMT3 FLOT1 FMO2 FNDC3A FRMD6 FRZB FYCO1 G6PD GALNT12 GLIS3 GMPR2 GNAZ GOLGA3 GON7 GRID1 H3C8 HAS3 HNRNPA1L2 HOXB9 HS3ST3A1 HS3ST3B1 HSD17B1 HSD17B11 IGDCC4 IGF2 IL2RA IL33 INF2 IRAK1 JARID2 KCTD17 KIAA1549 KLRG1 LDLRAD3 LPAR3 LPAR4 LRCH4 LSP1 MANBA MAP4K4 MED20 MED29 MESD MGP MIA2 MKRN1 MPV17L MPZL3 MTF2 MTMR12 MXRA5 NAB2 NAP1L1 NNMT NPR1 NRBP2 NTN4 NTRK2 OPTN ORAI2 OTUD7B P2RX4 PACS2 PARVA PEA15 PEF1 PI4K2B PLA2G4A PLXNC1 PODXL2 POLR3G PPP1R7 PPP1R9A PSMB8 PSMD4 PTP4A1 RBM44 RECK RHOBTB2 RMND5B RNASEH2B RNF8 RPL26 RPS6KA1 RPSA RREB1 S100A1 SCCPDH SCHIP1 SCN5A SCNN1B SLC22A3 SLC29A2 SNAI2 SNAP47 SOX9 SPAG6 SPPL3 SRC ST13 STAMBPL1 SYCE1 SYTL4 TADA3 TAS2R13 TCF15 TCTA TENT5A TGIF1 TMEM132C TMEM273 TOGARAM2 TPD52 TRNAU1AP TSLP TTC38 UBE2G1 UBXN2B UNCX VNN1 WDR54 WDSUB1 ZBTB4 ZG16B ZMAT3 ZNF107 ZNF254 ZNF277 ZNF700 ZNF708 ZNF763
